Paper: PMC7486815
Gene lists read by software from the paper's tables and supplementary files (Rummagene). Names were converted to human gene symbols, whatever the organism studied; row order is not kept.

Column: v1.xml-Table_4-Gene
Genes (15): DLST, FH, HRAS, MAX, MDH2, NF1, RET, SDHA, SDHAF2, SDHB, SDHC, SDHD, SLC25A11, TMEM127, VHL
